Paper: PMC3669310
Gene lists read by software from the paper's tables and supplementary files (Rummagene). Names were converted to human gene symbols, whatever the organism studied; row order is not kept.

Column: pone.0064570.s004.doc-0-Table_S1_Genes_up-regulated_by_FASN_inhibition_with_RNAi
Caption: inhibition with RNAi (P<0.05), as compared with controls, are listed in Table 1 and **Table S1**  Genes up-regulated by FASN inhibition with RNAi. (DOC)  Click here for additional data file
Genes (20): BRINP3 TRPM8 TRIM54 GNAO1 VSIG10L AMACR KHDC1 RHOB RTN4 BANK1 THBS1 CA13 SALL4 PHLDA2 GSTA5 CNBD1 S1PR3 LYPLAL1 ENTPD2 CAMK2N1

Column: pone.0064570.pdf-0-Gene_Symbol
Genes (13): HTATIP2 CD302 DPYSL3 HS6ST2 CRISPLD2 SGCE KCNE2 SOX11 SORBS2 CYP2S1 RAPGEF5 PAX1 MT1G
